Paper: PMC10897438 (part 2 of 3)
Gene lists read by software from the paper's tables and supplementary files (Rummagene). Names were converted to human gene symbols, whatever the organism studied; row order is not kept.

Column: 41467_2024_45614_MOESM7_ESM.xlsx-Pathways-Unnamed_7
Genes (23): ACTN4, AHSG, ANKFY1, APPL1, APPL2, AXL, CARMIL1, CAV1, CDC42, CLN3, DNM2, DOCK2, EHD4, MAPKAPK2, MAPKAPK3, NR1H2, NR1H3, PPT1, PROM2, PYCARD, SNX33, SNX5, STX1B

Column: 41467_2024_45614_MOESM7_ESM.xlsx-Pathways-Unnamed_8
Genes (63): CGAS, CHUK, CRCP, CREBBP, CTNNB1, DDX41, DHX36, DHX9, DTX4, EP300, IFI16, IKBKB, IKBKG, IRF3, IRF7, LRRFIP1, MRE11, MYD88, NFKB1, NFKB2, NFKBIA, NFKBIB, NKIRAS1, NKIRAS2, NLRC3, NLRP4, POLR1C, POLR1D, POLR2E, POLR2F, POLR2H, POLR2K, POLR2L, POLR3A, POLR3B, POLR3C, POLR3D, POLR3E, POLR3F, POLR3G, POLR3GL, POLR3H, POLR3K, PRKDC, RELA, RIPK1, RIPK3, RPS27A, STAT6, STING1, TBK1, TICAM1, TLR3, TREX1, TRIM21, TRIM32, TRIM56, UBA52, UBB, UBC, XRCC5, XRCC6, ZBP1

Column: 41467_2024_45614_MOESM7_ESM.xlsx-Pathways-Unnamed_9
Genes (125): ACOD1, AZI2, CACTIN, CD14, CGAS, CHUK, CRCP, CREBBP, CTNNB1, CYLD, DDX3X, DDX41, DHX33, DHX36, DHX58, DHX9, DTX4, EP300, FLOT1, G3BP1, GPATCH3, HAVCR2, HERC5, HMGB2, HSPD1, IFI16, IFIH1, IFT54, IKBKE, IL10, ILRUN, IRAK1, IRF1, IRF3, IRF5, IRF7, ISG15, ITCH, LILRA4, LILRB1, LRRFIP1, MAVS, MRE11, MYD88, NFKB1, NFKB2, NLRC3, NLRC5, NLRP4, NLRX1, NMI, NPLOC4, OTUD5, PCBP2, PIN1, PLCG2, POLA1, POLR1C, POLR2E, POLR2F, POLR2H, POLR2K, POLR2L, POLR3A, POLR3B, POLR3C, POLR3D, POLR3E, POLR3F, POLR3G, POLR3GL, POLR3H, POLR3K, PPM1B, PQBP1, PRKDC, PTPN11, PTPN22, PTPRS, PYCARD, REL, RELA, RELB, RIGI, RIOK3, RIPK2, RNF125, RNF135, RNF216, RNF26, SETD2, SIRPA, STAT1, STAT6, STING1, SYK, TAX1BP1, TBK1, TICAM1, TIRAP, TLR2, TLR3, TLR4, TLR7, TLR8, TLR9, TNFAIP3, TRAF3, TRAIP, TREX1, TRIM15, TRIM21, TRIM25, TRIM32, TRIM38, TRIM56, UBA7, UBE2L6, UFD1, XRCC5, XRCC6, YY1, ZBP1, ZBTB20, ZCCHC3

Column: 41467_2024_45614_MOESM7_ESM.xlsx-Pathways-Unnamed_10
Genes (81): AAAS, ABCE1, ARIH1, EIF2AK2, EIF4A1, EIF4A2, EIF4A3, EIF4E, EIF4E2, EIF4E3, EIF4G1, EIF4G2, EIF4G3, FLNA, FLNB, HERC5, IFIT1, IRF3, ISG15, JAK1, KPNA1, KPNA2, KPNA3, KPNA4, KPNA5, KPNA7, KPNB1, MAPK3, MX1, MX2, NDC1, NEDD4, NUP107, NUP133, NUP153, NUP155, NUP160, NUP188, NUP205, NUP210, NUP214, NUP35, NUP37, NUP42, NUP43, NUP50, NUP54, NUP58, NUP62, NUP85, NUP88, NUP93, NUP98, OAS1, OAS2, OAS3, OASL, PDE12, PIN1, PLCG1, POM121, POM121C, PPM1B, RAE1, RANBP2, RIGI, RNASEL, RPS27A, SEC13, SEH1L, STAT1, TPR, TRIM25, UBA52, UBA7, UBB, UBC, UBE2E1, UBE2L6, UBE2N, USP18

Column: 41467_2024_45614_MOESM7_ESM.xlsx-Pathways-Unnamed_11
Genes (113): AVPR2, AXL, AZI2, BCL3, BTN3A1, BTN3A2, C1QBP, CCR2, CCR7, CD14, CD2, CD226, CD244, CD274, CD276, CD3E, CD47, CD96, CEBPG, CLEC7A, CRTAM, CYRIB, DDIT3, EBI3, EOMES, F2RL1, FADD, FOXP3, FZD5, GAS6, GATA3, HAVCR2, HLA-A, HLA-DPA1, HLA-DPB1, HLA-DRB1, HMGB1, HMHB1, HRAS, HSPD1, IFNL1, IL10, IL12A, IL12B, IL12RB1, IL12RB2, IL18, IL18R1, IL18RAP, IL1B, IL1R1, IL2, IL20RB, IL21, IL23A, IL23R, IL27, IL27RA, IL33, IL33R, IL36RN, INHA, INHBA, IRF8, ISG15, ISL1, ITK, KLRC4-KLRK1, KLRK1, LGALS7B, LGALS9, LGALS9B, LGALS9C, LILRB1, LTA, NR1H4, PDCD1LG2, PDE4B, PDE4D, PGLYRP1, PGLYRP2, PGLYRP3, PRNP, PTPN22, PYCARD, RARA, RASGRP1, RIPK2, RIPK3, SASH3, SCGB1A1, SCRIB, SIRPA, SLAMF6, SLC11A1, SLC7A5, SPN, TLR3, TLR4, TLR7, TLR8, TLR9, TNF, TNFSF4, TRIM27, TXK, VSIR, WNT5A, XCL1, ZC3H12A, ZFPM1, ZG16, ZP3

Column: 41467_2024_45614_MOESM7_ESM.xlsx-Pathways-Unnamed_12
Genes (29): AGT, AGTR2, APOE, ATP2B4, CD36, DDAH1, DDAH2, EGFR, FPR1, GUCY1A1, GUCY1A2, GUCY1B1, INS, KCNC2, MAFA, MT1M, NDNF, NEUROD1, NOS1, NOS1AP, NOS2, NOS3, NPY2R, PDE5A, PDX1, RASD1, SPINK1, THBS1, VEGFA

Column: 41467_2024_45614_MOESM7_ESM.xlsx-Pathways-Unnamed_13
Genes (59): C1QA, C1QB, C1QC, C1R, C1S, C2, C3, C3AR1, C4A, C4B, C4BPA, C4BPB, C4B_2, C5, C5AR1, C5AR2, C6, C7, C8A, C8B, C8G, C9, CD19, CD46, CD55, CD59, CD81, CFB, CFD, CFH, CFHR1, CFHR2, CFHR3, CFHR4, CFHR5, CFI, CFP, CLU, COLEC10, COLEC11, CPB2, CPN1, CPN2, CR1, CR2, CRP, ELANE, F2, FCN1, FCN2, FCN3, GZMM, LOC102723407, MASP1, MASP2, MBL2, PROS1, SERPING1, VTN

Column: 41467_2024_45614_MOESM7_ESM.xlsx-Pathways-Unnamed_14
Genes (104): APOA1, APOA2, ARG1, B2M, BCL10, BCL6, BST2, BTK, CCR2, CD160, CD226, CD36, CD55, CD74, CD81, CD96, CHGA, CLC, CLNK, CUEDC2, DDX1, DDX21, DENND1B, DHX36, DLG1, F2RL1, FCER1G, FFAR2, FFAR3, FOXP3, FZD5, GAS6, GATA3, GPRC5B, HFE, HLA-A, HLA-E, HLA-F, HLA-G, HMOX1, HSPD1, IFNA2, IFNB1, IL10, IL12A, IL12B, IL18, IL18R1, IL18RAP, IL1B, IL1R1, IL31RA, IL4, IL6, INAVA, IRAK3, JAK3, KARS1, KDELR1, KIR2DL4, KIT, LACC1, LILRB1, MALT1, MAP3K7, MAVS, MIF, MR1, NLRP3, NOD2, NR4A3, PRKCZ, RAET1G, RIGI, RSAD2, SASH3, SCIMP, SEMA7A, SIRT1, SLC11A1, SLC7A5, SMAD7, SPHK2, SPON2, STARD7, TBX21, TGFB1, TGFB2, TGFB3, TICAM1, TLR2, TLR3, TLR4, TNF, TNFRSF14, TNFRSF1B, TNFSF4, TRAF2, TRAF6, TRIL, TRIM6, TRPM4, WNT5A, XCL1

Column: 41467_2024_45614_MOESM7_ESM.xlsx-Pathways-Unnamed_15
Genes (1413): A3GALT2, A4GALT, AACS, AADAC, AASDH, ABCA1, ABCA2, ABCA4, ABCB11, ABCB4, ABCD1, ABCD2, ABCD3, ABCD4, ABCG1, ABHD1, ABHD12, ABHD12B, ABHD15, ABHD16A, ABHD16B, ABHD2, ABHD3, ABHD4, ABHD5, ABHD6, ABHD8, ABO, ACAA1, ACAA2, ACACA, ACACB, ACAD10, ACAD11, ACAD8, ACAD9, ACADL, ACADM, ACADS, ACADSB, ACADVL, ACAT1, ACAT2, ACBD3, ACBD5, ACER1, ACER2, ACER3, ACHE, ACLY, ACOT1, ACOT11, ACOT12, ACOT2, ACOT4, ACOT6, ACOT7, ACOT8, ACOX1, ACOX2, ACOX3, ACOXL, ACP6, ACSBG1, ACSBG2, ACSF2, ACSF3, ACSL1, ACSL3, ACSL4, ACSL5, ACSL6, ACSM1, ACSM2A, ACSM2B, ACSM3, ACSM4, ACSM5, ACSM6, ACSS1, ACSS2, ADGRF5, ADH1A, ADH1B, ADH1C, ADH4, ADH5, ADH6, ADH7, ADIPOQ, ADIPOR1, ADIPOR2, ADM, ADORA1, ADRA2A, ADTRP, AFP, AGAP2, AGK, AGMO, AGPAT1, AGPAT2, AGPAT3, AGPAT4, AGPAT5, AGPS, AGRN, AGT, AGTR1, AIG1, AJUBA, AKR1B1, AKR1B10, AKR1B15, AKR1C1, AKR1C2, AKR1C3, AKR1C4, AKR1D1, AKT1, AKT2, ALAS1, ALDH1A1, ALDH1A2, ALDH1A3, ALDH3A2, ALDH3B1, ALDH3B2, ALDH8A1, ALG1, ALG10, ALG10B, ALG11, ALG12, ALG13, ALG14, ALG2, ALG3, ALG6, ALG8, ALG9, ALKBH7, ALOX12, ALOX12B, ALOX15, ALOX15B, ALOX5, ALOX5AP, ALOXE3, ALPI, AMACR, AMBRA1, ANG, ANGPTL3, ANGPTL4, ANGPTL8, ANKRD1, ANXA1, AOAH, APOA1, APOA2, APOA4, APOA5, APOB, APOBEC1, APOBR, APOC1, APOC2, APOC3, APOC4, APOD, APOE, APOF, APOH, APOL1, APOL2, APOL4, APOL5, APOM, APP, APPL2, ARF1, ARF3, ARSA, ARV1, ASAH1, ASAH2, ASAH2B, ASPG, ASXL3, ATG14, ATM, ATP1A1, ATP5F1A, ATP5F1B, ATP6V1B1, ATP8B1, AUH, AVIL, AVP, AVPR1A, AWAT1, AWAT2, B3GALNT1, B3GALT1, B3GALT2, B3GALT4, B3GNT5, B4GALNT1, B4GALNT2, B4GALT3, B4GALT4, B4GALT5, B4GALT6, BAAT, BAX, BBS4, BCL11B, BCO1, BCO2, BDH2, BMP2, BMP5, BMP6, BMX, BPNT1, BPNT2, BRCA1, BSCL2, BTN2A1, C1QTNF2, C3, CACNA1H, CAPN2, CARM1, CAT, CAV1, CAV3, CBR1, CBR4, CCDC3, CCDC71L, CCKBR, CCL19, CCL21, CCN1, CCR7, CD19, CD36, CD74, CD81, CDC42, CDIPT, CDK4, CDS1, CDS2, CEACAM1, CEBPA, CEL, CEPT1, CERK, CERKL, CERS1, CERS2, CERS3, CERS4, CERS5, CERS6, CERT1, CES1, CES2, CES3, CES4A, CES5A, CETP, CFTR, CGA, CH25H, CHAT, CHD9, CHKA, CHKB, CHPT1, CHRM5, CIDEA, CISH, CLCN2, CLN3, CLN6, CLN8, CLPS, CLPSL1, CLPSL2, CLU, CNBP, CNEP1R1, CNR1, COMT, COQ2, CPNE1, CPNE3, CPNE6, CPNE7, CPS1, CPT1A, CPT1B, CPT1C, CPT2, CPTP, CRABP1, CRABP2, CRAT, CREB1, CREBBP, CREBL2, CREM, CRH, CRK, CRKL, CRLS1, CROT, CRPPA, CRTC3, CRYL1, CSF1R, CSNK1G2, CSNK2A1, CSNK2A2, CSNK2B, CTDNEP1, CTSA, CUBN, CWH43, CYB5R1, CYB5R2, CYB5R3, CYGB, CYP11A1, CYP11B1, CYP11B2, CYP17A1, CYP19A1, CYP1A1, CYP1A2, CYP1B1, CYP21A2, CYP24A1, CYP26A1, CYP26B1, CYP26C1, CYP27A1, CYP27B1, CYP27C1, CYP2A13, CYP2A6, CYP2A7, CYP2B6, CYP2C18, CYP2C19, CYP2C8, CYP2C9, CYP2D6, CYP2D7, CYP2E1, CYP2F1, CYP2J2, CYP2R1, CYP2S1, CYP2U1, CYP2W1, CYP39A1, CYP3A4, CYP3A43, CYP3A5, CYP3A7, CYP46A1, CYP4A11, CYP4A22, CYP4F11, CYP4F12, CYP4F2, CYP4F22, CYP4F3, CYP4F8, CYP4V2, CYP51A1, CYP7A1, CYP7B1, CYP8B1, DAB2IP, DAGLA, DAGLB, DBI, DDHD1, DDHD2, DDX20, DECR1, DECR2, DEGS1, DEGS2, DGAT1, DGAT2, DGAT2L6, DGKA, DGKB, DGKD, DGKE, DGKG, DGKH, DGKI, DGKK, DGKQ, DGKZ, DHCR24, DHCR7, DHDDS, DHH, DHRS11, DHRS13, DHRS2, DHRS3, DHRS4, DHRS9, DISP3, DKK3, DKKL1, DLD, DNAJC15, DNAJC19, DOLK, DOLPP1, DPAGT1, DPEP1, DPEP2, DPM1, DPM2, DPM3, DRD3, EBP, EBPL, ECH1, ECHDC1, ECHDC2, ECHDC3, ECHS1, ECI1, ECI2, EDF1, EDN1, EDN2, EEF1A2, EFR3A, EFR3B, EGFR, EGR1, EHHADH, EIF6, ELOVL1, ELOVL2, ELOVL3, ELOVL4, ELOVL5, ELOVL6, ELOVL7, ENPP2, ENPP6, ENPP7, EPHA8, EPHX1, EPHX2, EPHX3, ERFE, ERG28, ERLIN1, ERLIN2, ESR1, ESYT1, ESYT2, ESYT3, ETFA, ETFB, ETFBKMT, ETFDH, ETNK1, ETNK2, ETNPPL, F2, FA2H, FAAH, FAAH2, FABP1, FABP12, FABP2, FABP3, FABP4, FABP5, FABP6, FABP7, FABP9, FADS1, FADS2, FADS3, FADS6, FAM135A, FAM135B, FAM3A, FAR1, FAR2, FASN, FAXDC2, FBXW7, FDFT1, FDPS, FDX1, FDX2, FDXR, FGF1, FGF19, FGF2, FGF21, FGF23, FGFR1, FGFR3, FGFR4, FGR, FHL2, FIG4, FITM1, FITM2, FLT1, FLT3, FMC1, FMO5, FPR2, FSHB, FUCA1, FUT2, FUT3, FUT5, FUT6, FUT7, G0S2, G6PC1, G6PD, GAL, GAL3ST1, GAL3ST2, GAL3ST3, GAL3ST4, GALC, GALR2, GATA6, GBA1, GBA2, GBA3, GBGT1, GC, GCDH, GDE1, GDPD1, GDPD2, GDPD3, GDPD4, GDPD5, GFI1, GGPS1, GGT1, GGT5, GHSR, GIP, GK, GK2, GK5, GLA, GLB1, GLIPR1, GLT6D1, GLTP, GLYATL2, GM2A, GNB3, GNPAT, GOLM1, GPAA1, GPAM, GPAT2, GPAT3, GPAT4, GPC1, GPC2, GPC3, GPC4, GPC5, GPC6, GPCPD1, GPD1, GPD1L, GPER1, GPIHBP1, GPLD1, GPR31, GPS2, GPX1, GPX4, GPX5, GRHL1, GSTA1, GSTM1, GSTM2, GSTM4, GSTP1, GSTZ1, H6PD, HACD1, HACD2, HACD3, HACD4, HACL1, HACL2, HADH, HADHA, HADHB, HAO1, HAO2, HCAR2, HDAC3, HDHD5, HDLBP, HELZ2, HEXA, HEXB, HINT2, HMGCL, HMGCLL1, HMGCR, HMGCS1, HMGCS2, HNF4A, HPGD, HPGDS, HSD11B1, HSD11B2, HSD17B1, HSD17B10, HSD17B11, HSD17B12, HSD17B13, HSD17B14, HSD17B2, HSD17B3, HSD17B4, HSD17B6, HSD17B7, HSD17B8, HSD3B1, HSD3B2, HSD3B7, HSPG2, HTD2, HTR2A, HTR2B, HTR2C, HTRA2, HYCC1, HYCC2, IAH1, ID2, IDH1, IDI1, IDI2, IFNG, IGFBP7, IL1B, IL1RN, IL4, IMPA1, IMPA2, INPP1, INPP4A, INPP4B, INPP5A, INPP5B, INPP5D, INPP5E, INPP5F, INPP5J, INPP5K, INPPL1, INS, INSIG1, INSIG2, IP6K1, IP6K2, IP6K3, IPMK, IRS1, IRS2, ISYNA1, ITGB8, ITPKA, ITPKB, ITPKC, IVD, JAZF1, KBTBD2, KDSR, KIT, KLF4, KPNB1, LACTB, LAMTOR1, LARGE1, LBR, LCAT, LCLAT1, LDAH, LDLR, LDLRAP1, LEP, LEPR, LGALS12, LGALS13, LGMN, LHB, LIAS, LIMA1, LIPA, LIPC, LIPE, LIPF, LIPG, LIPH, LIPI, LIPJ, LIPK, LIPM, LIPN, LIPT1, LMF1, LONP2, LPA, LPCAT1, LPCAT2, LPCAT3, LPCAT4, LPGAT1, LPIN1, LPIN2, LPIN3, LPL, LRAT, LRCOL1, LRP1, LRP10, LRP2, LRP5, LRP8, LSR, LSS, LTA4H, LTC4S, LYN, LYPLA1, LYPLA2, MACROH2A1, MALRD1, MAPK14, MAPK3, MBOAT1, MBOAT2, MBOAT4, MBOAT7, MBTPS1, MBTPS2, MCAT, MCEE, ME1, MECP2, MECR, MED1, MFSD2A, MGLL, MGST2, MGST3, MID1IP1, MIF, MLXIPL, MLYCD, MMAA, MMUT, MOGAT1, MOGAT2, MOGAT3, MORC2, MPDU1, MPPE1, MSMO1, MT3, MTM1, MTMR1, MTMR10, MTMR11, MTMR12, MTMR14, MTMR2, MTMR3, MTMR4, MTMR6, MTMR7, MTMR8, MTMR9, MTOR, MTTP, MVD, MVK, MYO5A, NAA40, NAAA, NAGA, NAPEPLD, NCEH1, NCOA1, NCOA2, NCOA6, NCOR1, NCOR2, NDUFAB1, NDUFS6, NEU1, NEU2, NEU3, NEU4, NFE2L1, NFKB1, NFYA, NFYB, NFYC, NKX1-1, NKX2-1, NKX2-3, NOD2, NPAS2, NPC1, NPC1L1, NPC2, NR0B1, NR0B2, NR1D1, NR1D2, NR1H2, NR1H3, NR1H4, NR1I2, NR1I3, NR4A3, NR5A1, NR5A2, NRBF2, NSDHL, NSMAF, NUDT19, NUDT7, NUS1, OC90, OCRL, OLAH, OMA1, OPA3, OPN1LW, OPN1MW, OPN1MW2, OPN1SW, ORMDL1, ORMDL2, ORMDL3, OSBP, OSBPL10, OSBPL1A, OSBPL2, OSBPL3, OSBPL5, OSBPL6, OSBPL7, OSBPL8, OSBPL9, OXSM, P2RX1, P2RX7, P2RY12, P3R3URF, PAFAH1B1, PAFAH1B2, PAFAH1B3, PAFAH2, PAM, PANK2, PBX1, PC, PCCA, PCCB, PCK1, PCK2, PCSK9, PCTP, PCYT1A, PCYT1B, PCYT2, PDE3A, PDE3B, PDGFA, PDGFB, PDGFRA, PDGFRB, PDK1, PDK2, PDK3, PDK4, PDP1, PDP2, PDPR, PDSS1, PDSS2, PDXDC1, PDXP, PECR, PEDS1, PEMT, PER2, PEX11A, PEX13, PEX2, PEX7, PGAP1, PGAP2, PGAP3, PGAP4, PGP, PGS1, PHB2, PHOSPHO1, PHYH, PI4K2A, PI4K2B, PI4KA, PI4KB, PIAS4, PIBF1, PIGA, PIGB, PIGC, PIGF, PIGG, PIGH, PIGK, PIGL, PIGM, PIGN, PIGO, PIGP, PIGQ, PIGS, PIGT, PIGU, PIGV, PIGW, PIGX, PIGY, PIGZ, PIK3C2A, PIK3C2B, PIK3C2G, PIK3C3, PIK3CA, PIK3CB, PIK3CD, PIK3CG, PIK3IP1, PIK3R1, PIK3R2, PIK3R3, PIK3R4, PIK3R5, PIK3R6, PIKFYVE, PIP4K2A, PIP4K2B, PIP4K2C, PIP4P1, PIP4P2, PIP5K1A, PIP5K1B, PIP5K1C, PIP5KL1, PISD, PITPNA, PITPNB, PITPNM1, PITPNM2, PITPNM3, PLA1A, PLA2G10, PLA2G12A, PLA2G12B, PLA2G15, PLA2G1B, PLA2G2A, PLA2G2C, PLA2G2D, PLA2G2E, PLA2G2F, PLA2G3, PLA2G4A, PLA2G4B, PLA2G4C, PLA2G4D, PLA2G4E, PLA2G4F, PLA2G5, PLA2G6, PLA2G7, PLAA, PLAAT1, PLAAT2, PLAAT3, PLAAT4, PLAAT5, PLAGL2, PLB1, PLBD1, PLBD2, PLCB1, PLCB2, PLCB3, PLCB4, PLCD1, PLCD3, PLCD4, PLCE1, PLCG1, PLCG2, PLCH1, PLCH2, PLCL1, PLCL2, PLCXD1, PLCXD2, PLCXD3, PLCZ1, PLD1, PLD2, PLD6, PLEK, PLEKHA1, PLEKHA2, PLEKHA3, PLEKHA4, PLEKHA8, PLIN1, PLIN2, PLIN5, PLP1, PLPP1, PLPP2, PLPP3, PLPP4, PLPP5, PLPP6, PLPPR1, PLPPR2, PLPPR3, PLPPR4, PLPPR5, PLSCR1, PLSCR3, PLTP, PM20D1, PMVK, PNLIP, PNLIPRP1, PNLIPRP2, PNLIPRP3, PNPLA1, PNPLA2, PNPLA3, PNPLA4, PNPLA5, PNPLA6, PNPLA7, PNPLA8, PON1, PON2, PON3, POR, PORCN, PPARA, PPARD, PPARG, PPARGC1A, PPM1L, PPP2CA, PPP2R1A, PPP2R5A, PPP4R3B, PPT1, PRDX6, PRKAA1, PRKAA2, PRKAB1, PRKAB2, PRKAG1, PRKAG2, PRKAG3, PRKAR2B, PRKCD, PRKCE, PRKD1, PRKD2, PRKD3, PRLH, PRLR, PROCA1, PROX1, PRPF19, PRXL2B, PSAP, PSAPL1, PTDSS1, PTDSS2, PTEN, PTGDS, PTGES, PTGES2, PTGES3, PTGIS, PTGR1, PTGR2, PTGR3, PTGS1, PTGS2, PTK2, PTK2B, PTPMT1, PTPN11, PTPN13, PTPRN2, PYURF, QKI, RAB14, RAB38, RAB4A, RAB5A, RAB7A, RACK1, RAN, RARRES2, RB1, RBL1, RBL2, RBP1, RBP2, RBP3, RBP4, RDH10, RDH11, RDH12, RDH13, RDH14, RDH16, RDH5, RDH8, REST, RETSAT, RFT1, RGL1, RGN, RHO, RLBP1, RORA, RORC, RPE65, RUBCN, RUBCNL, RUFY1, RXRA, SACM1L, SAMD8, SBF1, SC5D, SCAP, SCARB1, SCARF1, SCCPDH, SCD, SCD5, SCP2, SCP2D1, SCPEP1, SCT, SDC1, SDC2, SDC3, SDC4, SDR16C5, SDR42E1, SDR42E2, SEC14L2, SEL1L, SELENOI, SERAC1, SERINC1, SERINC2, SERINC3, SERINC4, SERINC5, SERPINA12, SERPINA3, SERPINA6, SESN2, SF1, SFTPB, SGMS1, SGMS2, SGPL1, SGPP1, SGPP2, SH3YL1, SHH, SIK1, SIN3A, SIN3B, SIRT1, SIRT2, SIRT3, SIRT4, SLA2, SLC16A1, SLC16A11, SLC22A13, SLC22A24, SLC22A4, SLC25A17, SLC27A1, SLC27A2, SLC27A3, SLC27A4, SLC27A5, SLC27A6, SLC35C1, SLC44A1, SLC44A2, SLC44A3, SLC44A4, SLC44A5, SLC45A3, SMARCD3, SMG1, SMPD1, SMPD2, SMPD3, SMPD4, SMPDL3B, SNAI1, SNAI2, SNX17, SOAT1, SOAT2, SOCS1, SOCS2, SOCS3, SOCS4, SOCS5, SOCS6, SOCS7, SOD1, SORBS1, SORL1, SOX9, SP1, SPHK1, SPHK2, SPNS2, SPP1, SPTLC1, SPTLC2, SPTLC3, SPTSSA, SPTSSB, SQLE, SRC, SRD5A1, SRD5A2, SRD5A3, SREBF1, SREBF2, ST3GAL2, ST3GAL4, ST3GAL5, ST3GAL6, ST6GALNAC3, ST6GALNAC4, ST6GALNAC5, ST6GALNAC6, ST8SIA1, ST8SIA2, ST8SIA3, ST8SIA4, ST8SIA5, ST8SIA6, STAR, STARD10, STARD3, STARD3NL, STARD4, STARD7, STAT5B, STOML2, STRA6, STS, STUB1, SULT1A1, SULT1A2, SULT1A3, SULT1A4, SULT1B1, SULT1E1, SULT2A1, SULT2B1, SULT4A1, SUMF1, SUMF2, SYNJ1, SYNJ2, TAMM41, TBL1X, TBL1XR1, TBXAS1, TECR, TECRL, TEK, TEX2, TGFB1, TGS1, TH, THEM4, THEM5, THNSL2, THRA, THRSP, TIAM2, TIPARP, TIPE3, TLCD3B, TM6SF2, TM7SF2, TMEM150A, TMEM38B, TMEM86B, TNF, TNFRSF1A, TNFRSF21, TPP1, TPRA1, TPTE, TPTE2, TREX1, TRIB3, TRPV1, TSPO, TSPOAP1, TTC39B, TTC7A, TTC7B, TTPA, TTR, TWIST1, TXNRD1, TYRP1, TYSND1, UCP3, UGCG, UGT1A1, UGT1A3, UGT1A7, UGT1A8, UGT1A9, UGT2B10, UGT2B11, UGT2B15, UGT2B17, UGT2B28, UGT2B7, UGT8, VAC14, VAPA, VAPB, VAV2, VAV3, VDR, VLDLR, WASHC1, WDR81, WDR91, WDTC1, WNT10B, WNT4, XBP1, YWHAH, ZBTB20, ZFP69, ZMPSTE24, ZNF202, ZP3, ZPBP2

Column: 41467_2024_45614_MOESM7_ESM.xlsx-Pathways-Unnamed_16
Genes (385): AACS, AASDH, ABCB11, ABCD1, ABCD2, ABCD3, ABCD4, ABHD1, ABHD16A, ABHD2, ABHD3, ABHD5, ACAA1, ACAA2, ACACA, ACACB, ACAD10, ACAD11, ACAD9, ACADL, ACADM, ACADS, ACADSB, ACADVL, ACAT1, ACAT2, ACBD5, ACLY, ACOT1, ACOT11, ACOT12, ACOT2, ACOT4, ACOT6, ACOT7, ACOT8, ACOX1, ACOX2, ACOX3, ACOXL, ACSBG1, ACSBG2, ACSF2, ACSF3, ACSL1, ACSL3, ACSL4, ACSL5, ACSL6, ACSM1, ACSM2A, ACSM2B, ACSM3, ACSM4, ACSM5, ACSM6, ACSS1, ACSS2, ADH4, ADH5, ADH7, ADIPOQ, ADIPOR1, ADIPOR2, ADTRP, AIG1, AKR1C1, AKR1C2, AKR1C3, AKR1C4, AKT1, AKT2, ALDH3A2, ALKBH7, ALOX12, ALOX12B, ALOX15, ALOX15B, ALOX5, ALOX5AP, ALOXE3, AMACR, ANGPTL3, ANXA1, AOAH, APOA1, APOA4, APOA5, APOC1, APOC2, APOC3, APPL2, ASAH2, ASAH2B, ATP6V1B1, AUH, AVP, AVPR1A, AWAT1, BAAT, BDH2, BRCA1, C3, CAV1, CBR1, CBR4, CD36, CD74, CEACAM1, CEL, CES1, CES2, CNR1, CPT1A, CPT1B, CPT1C, CPT2, CRAT, CREM, CROT, CRYL1, CYGB, CYP1A1, CYP1A2, CYP1B1, CYP24A1, CYP2A13, CYP2A6, CYP2A7, CYP2B6, CYP2C18, CYP2C19, CYP2C8, CYP2C9, CYP2D6, CYP2D7, CYP2E1, CYP2F1, CYP2J2, CYP2S1, CYP2U1, CYP3A4, CYP4A11, CYP4A22, CYP4F11, CYP4F12, CYP4F2, CYP4F3, CYP4F8, CYP4V2, CYP7A1, DAGLA, DAGLB, DECR1, DECR2, DEGS1, DGAT2, DLD, ECH1, ECHDC1, ECHDC2, ECHDC3, ECHS1, ECI1, ECI2, EDN1, EDN2, EHHADH, EIF6, ELOVL1, ELOVL2, ELOVL3, ELOVL4, ELOVL5, ELOVL6, ELOVL7, EPHX1, EPHX2, ERFE, ERLIN1, ERLIN2, ETFA, ETFB, ETFBKMT, ETFDH, FA2H, FAAH, FAAH2, FABP1, FABP3, FABP5, FADS1, FADS2, FADS3, FADS6, FASN, GCDH, GGT1, GGT5, GHSR, GIP, GLYATL2, GNPAT, GPAM, GPAT2, GPAT4, GPX1, GPX4, GSTA1, GSTM1, GSTM2, GSTM4, GSTP1, GSTZ1, HACD1, HACD2, HACD3, HACD4, HACL1, HACL2, HADH, HADHA, HADHB, HAO1, HAO2, HPGD, HPGDS, HSD17B12, HSD17B4, HSD17B8, HTD2, IL1B, INS, INSIG1, INSIG2, IRS1, IRS2, IVD, LEP, LIAS, LIPC, LIPE, LIPG, LIPH, LIPI, LONP2, LPGAT1, LPIN1, LPIN2, LPIN3, LPL, LTA4H, LTC4S, LYPLA1, LYPLA2, MAPK14, MAPK3, MCAT, MCEE, MECR, MFSD2A, MGLL, MID1IP1, MIF, MLXIPL, MLYCD, MMAA, MMUT, MORC2, MSMO1, MTOR, MYO5A, NAAA, NCOR1, NDUFAB1, NDUFS6, NFE2L1, NR1H2, NR1H3, NR4A3, NUDT19, NUDT7, OLAH, OXSM, PAM, PANK2, PCCA, PCCB, PCK1, PCK2, PDK1, PDK2, PDK3, PDK4, PDP1, PDP2, PDPR, PECR, PEDS1, PER2, PEX13, PEX2, PEX7, PHYH, PIBF1, PLA2G10, PLA2G15, PLA2G1B, PLA2G3, PLA2G4A, PLA2G4B, PLA2G4C, PLA2G4D, PLA2G4F, PLA2G5, PLAA, PLIN5, PLP1, PNPLA3, PNPLA8, PON1, PON2, PON3, POR, PPARA, PPARD, PPARG, PPARGC1A, PRKAA1, PRKAA2, PRKAB1, PRKAB2, PRKAG1, PRKAG2, PRKAG3, PRKAR2B, PRXL2B, PTGDS, PTGES, PTGES2, PTGES3, PTGIS, PTGR1, PTGR2, PTGR3, PTGS1, PTGS2, QKI, RGN, SCAP, SCD, SCD5, SCP2, SESN2, SGPL1, SIRT1, SIRT4, SLC22A13, SLC25A17, SLC27A1, SLC27A2, SLC27A3, SLC27A4, SLC27A5, SLC27A6, SLC45A3, SOX9, SREBF1, TBXAS1, TECR, TECRL, TH, THEM4, THEM5, THNSL2, TNFRSF1A, TREX1, TRIB3, TWIST1, TYRP1, TYSND1, UCP3, UGT1A8, WDTC1, XBP1

Column: 41467_2024_45614_MOESM7_ESM.xlsx-Pathways-Unnamed_17
Genes (144): ABCD1, ACTN3, AFG1L, AK4, ANTKMT, ATP5F1A, ATP5F1B, ATP5F1C, ATP5F1D, ATP5F1E, ATP5MC1, ATP5MC2, ATP5MC3, ATP5ME, ATP5MF, ATP5MG, ATP5PB, ATP5PD, ATP5PF, ATP5PO, ATP7A, ATPSCKMT, BID, CCNB1, CDK1, CHCHD10, COA6, COQ9, COX10, COX15, COX4I1, COX4I2, COX5A, COX5B, COX6A1, COX6A2, COX6B1, COX6B2, COX6C, COX7A1, COX7A2, COX7A2L, COX7B, COX7B2, COX7C, COX8A, COX8C, COXFA4, CYC1, CYCS, DLD, DMAC2L, DNAJC15, DNAJC30, FXN, ISCU, MECP2, MLXIPL, MSH2, MT-ATP6, MT-ATP8, MT-CO1, MT-CO2, MT-CO3, MT-CYB, MT-ND1, MT-ND2, MT-ND3, MT-ND4, MT-ND4L, MT-ND5, MT-ND6, MYOG, NDUFA1, NDUFA10, NDUFA11, NDUFA12, NDUFA13, NDUFA2, NDUFA3, NDUFA5, NDUFA6, NDUFA7, NDUFA8, NDUFA9, NDUFAB1, NDUFAF1, NDUFB1, NDUFB10, NDUFB11, NDUFB2, NDUFB3, NDUFB4, NDUFB5, NDUFB6, NDUFB7, NDUFB8, NDUFB9, NDUFC1, NDUFC2, NDUFC2-KCTD14, NDUFS1, NDUFS2, NDUFS3, NDUFS4, NDUFS5, NDUFS6, NDUFS7, NDUFS8, NDUFV1, NDUFV2, NDUFV3, NIPSNAP2, NUPR1, PARK7, PDE12, PGK1, PGK2, PINK1, PPIF, RHOA, SDHA, SDHAF2, SDHC, SDHD, SHMT2, SLC25A23, SLC25A33, SNCA, STOML2, SURF1, TEFM, UQCC2, UQCC3, UQCR10, UQCR11, UQCRB, UQCRC1, UQCRC2, UQCRFS1, UQCRH, UQCRHL, UQCRQ, VCP

Column: 41467_2024_45614_MOESM7_ESM.xlsx-Pathways-Unnamed_18
Genes (72): AAAS, ADPGK, ALDOA, ALDOB, ALDOC, BPGM, ENO1, ENO2, ENO3, GAPDH, GAPDHS, GCK, GCKR, GNPDA1, GNPDA2, GPI, HK1, HK2, HK3, NDC1, NUP107, NUP133, NUP153, NUP155, NUP160, NUP188, NUP205, NUP210, NUP214, NUP35, NUP37, NUP42, NUP43, NUP50, NUP54, NUP58, NUP62, NUP85, NUP88, NUP93, NUP98, PFKFB1, PFKFB2, PFKFB3, PFKFB4, PFKL, PFKM, PFKP, PGAM1, PGAM2, PGK1, PGK2, PGM2L1, PGP, PKLR, PKM, POM121, POM121C, PPP2CA, PPP2CB, PPP2R1A, PPP2R1B, PPP2R5D, PRKACA, PRKACB, PRKACG, RAE1, RANBP2, SEC13, SEH1L, TPI1, TPR

Column: 41467_2024_45614_MOESM7_ESM.xlsx-Pathways-Unnamed_19
Genes (34): ALDOA, ALDOB, ALDOC, ENO1, ENO2, ENO3, FBP1, FBP2, G6PC1, G6PC2, G6PC3, GAPDH, GAPDHS, GOT1, GOT2, GPI, MDH1, MDH2, PC, PCK1, PCK2, PGAM1, PGAM2, PGK1, PGK2, SLC25A1, SLC25A10, SLC25A11, SLC25A12, SLC25A13, SLC37A1, SLC37A2, SLC37A4, TPI1

Column: 41467_2024_45614_MOESM7_ESM.xlsx-Pathways-Unnamed_20
Genes (40): AKT1, AKT1S1, AKT2, CAB39, CAB39L, EEF2K, EIF4B, EIF4E, EIF4EBP1, EIF4G1, LAMTOR1, LAMTOR2, LAMTOR3, LAMTOR4, LAMTOR5, MLST8, MTOR, PPM1A, PRKAA1, PRKAA2, PRKAB1, PRKAB2, PRKAG1, PRKAG2, PRKAG3, RHEB, RPS6, RPS6KB1, RPTOR, RRAGA, RRAGB, RRAGC, RRAGD, SLC38A9, STK11, STRADA, STRADB, TSC1, TSC2, YWHAB

Column: 41467_2024_45614_MOESM7_ESM.xlsx-Pathways-Unnamed_21
Genes (78): AGER, APP, ATG12, ATG5, CASP10, CASP8, CHUK, CREBBP, CYLD, DHX58, EP300, FADD, HERC5, HMGB1, IFIH1, IFNA1, IFNA10, IFNA13, IFNA14, IFNA16, IFNA17, IFNA2, IFNA21, IFNA4, IFNA5, IFNA6, IFNA7, IFNA8, IFNB1, IKBKB, IKBKE, IKBKG, IRF3, IRF7, ISG15, ITCH, MAP3K1, MAVS, NFKB1, NFKB2, NFKBIA, NFKBIB, NKIRAS1, NKIRAS2, NLRC5, NLRX1, OTUD5, PCBP2, PIN1, RELA, RIGI, RIPK1, RNF125, RNF135, RNF216, RPS27A, S100A12, S100B, SAA1, SIKE1, TANK, TAX1BP1, TBK1, TKFC, TNFAIP3, TRAF2, TRAF3, TRAF6, TRIM25, UBA52, UBA7, UBB, UBC, UBE2D1, UBE2D2, UBE2D3, UBE2K, UBE2L6
